Gene lists read by software from the paper's tables and supplementary files (Rummagene). Names were converted to human gene symbols, whatever the organism studied; row order is not kept.

Genes (18): ABCA1 CCL2 CCL3 CCL5 CD36 CXCL16 CXCL8 IL10 IL1A IL1RN IL6 NR1H3 NR4A2 NR4A3 PPARGC1A TBP TLR2 TNF
Column: 12263_2017_556_MOESM1_ESM.docx-0-Gene_Symbol

Genes (13): ABCA1 CCL2 CCL5 CD36 CXCL16 IL10 IL1A IL1RN IL6 NR1H3 NR4A3 TLR2 TNF
Column: 12263_2017_556_MOESM2_ESM.docx-0-Gene; 12263_2017_556_MOESM2_ESM.docx-1-Gene

Genes (11): ABCA1 CCL2 CCL3 CD36 CXCL8 IL10 IL1A IL1RN IL6 TLR2 TNF
Column: 12263_2017_556_MOESM2_ESM.docx-2-Gene; 12263_2017_556_MOESM2_ESM.docx-3-Gene

Paper: PMC5335818
